Source: Rummagene, which extracts columns of genes from supplementary tables. Genes are given as human symbols even where the study used another organism, and not in the table's order.

Genes (329): CHD4 RASGRF2 FZD6 SFRP1 SHC4 MAML2 SMAD2 E2F1 NTRK2 FAT2 TSC1 PDK1 WWTR1 DLL1 DTX1 RPS6KA3 PDGFRA RAC1 TEAD2 MAP2K2 CBL NDP HES4 WNT6 ADAM10 RPS6KB1 ACVR1B MRAS MFAP2 HEY2 FGFR1 WNT5A AXIN1 SPRED3 MYCL PPP2R1A ACVR2A ERBB2 CUL1 RASGRP3 PSEN2 PIN1 FGFR2 SPEN MXI1 DKK1 JAK2 GSK3B SAV1 PLXNB1 SFRP4 CBLC HES3 DVL1 CRB3 NPRL3 KSR2 ERBB4 FBXW7 FZD1 RSPO1 NTRK3 SOS2 CNTN6 NPRL2 NTRK1 LLGL2 PIK3CB CDKN1A SPRED1 WTIP MLST8 AKT1S1 MFAP5 TAOK1 FZD4 RNF43 EGFR HES2 RASA3 RASAL1 HES1 PIK3CA LZTR1 SHC3 CDK6 SMAD3 DEPDC5 RASGRF1 MAPKAP1 LGR4 KEAP1 SHC1 HMCN1 TCF7 HDAC2 TGFBR1 TAOK2 WNT10A WNT7A LFNG RFNG ICMT RBPJ CDK2 HDAC1 DCHS2 CDKN1B CHEK2 AXIN2 FGFR4 CDK4 MAML3 KIT NF2 HES5 TGFBR2 ATM PDGFRB AKT1 RASAL2 CREBBP PIK3R2 NUMB RPS6 WNT11 IRS1 DTX3 MYCN SNW1 PSENEN HRAS FGFR3 LATS2 ARRDC1 CDKN2B INPP4B PIK3R3 RPTOR MYC CTBP1 AJUBA RASAL3 FLT3 FAT4 SFRP5 RET RBX1 JAG2 MXD4 DKK3 STK11 WNT3A DLL3 CCND3 RAPGEF1 LRP6 NRARP NOTCH3 WNT2 TCF7L2 DCHS1 INSR THBS2 INSRR PIK3R1 IGF1R WNT9A KRAS FZD2 APC CHD8 DTX4 NCOR1 NFE2L2 NUMBL ARHGAP35 WNT7B ALK PEA15 CSNK1D IRS2 ROS1 MXD3 CSNK1E PPP1CA CCNE1 WNT9B LEF1 TEAD4 RIT1 RASGRP2 RICTOR TLE4 RAPGEF2 LRP5 DLK1 HEYL RASGRP4 ABL1 FZD10 SFRP2 FZD9 FZD3 MFNG MAPK1 WNT8A SOST ITCH ERF PTPN11 CRB1 DEPTOR CTBP2 SOS1 RASA1 FAT1 MDM2 SAP30 JAG1 ERRFI1 EIF4EBP1 KAT2B ERBB3 EP300 WIF1 LGR5 MDM4 WNT8B CRB2 STK3 GRB2 LLGL1 STK4 NOTCH1 MET SMAD4 PSEN1 CDKN2C RAF1 MAPK3 LIMD1 FZD8 NRAS ZNRF3 FRAT2 WNT5B TAOK3 TLE2 TLE1 BRAF NCSTN APH1B DNER PORCN NOTCH4 FRAT1 ARAF DLL4 PTEN WNT16 CCND1 CBLB FNTA YAP1 CUL3 DKK4 RHEB RBPJL MNT DTX3L SKP1 MTOR LATS1 TEAD1 RASA2 FNTB DAB2IP CDKN2A SHC2 EGFL7 FZD5 TEAD3 MOB1B WWC1 SHOC2 TLE3 KSR1 WNT10B NOTCH2 MAML1 NF1 DKK2 PEBP1 MXD1 TSC2 AMER1 APH1A AKT2 AKT3 DVL2 SCRIB ADAM17 SPRED2 MGA HIPK2 WNT1 CIRSR CNTN1 NCOR2 MAP2K1 FAT3 FZD7 RB1 WNT4 RASGRP1 MOB1A DVL3 CTNNB1 TCF7L1 E2F3 CCND2 KDM5A TP53 RCE1 HEY1 DTX2 FHL1 PTPN14
Column: Table_1.xlsx-Sheet1-Symbol
Caption: necroptosis-related genes were identified in the TCGA-LUAD cohort by the R package “DESeq2” ( **Supplementary Table 1**)  Click here for additional data file

Genes (30): TRAF2 TNFRSF1B TNFRSF21 FADD ID1 DIABLO OTULIN SLC39A7 LEF1 MPG AXL IDH2 ZBP1 TERT ALK GATA3 CFLAR KLF9 PANX1 TLR3 PLK1 CDKN2A DNMT1 ITPK1 MYCN TNFSF10 TRIM11 BACH2 BNIP3 IDH1
Column: Table_3.xlsx-Sheet1-Symbol
Caption: Click here for additional data file

Paper: PMC9331758
